Paper: PMC4320880
Gene lists read by software from the paper's tables and supplementary files (Rummagene). Names were converted to human gene symbols, whatever the organism studied; row order is not kept.

Column: SCI2015-146051.nxml--MARKERS
Caption: articulation of the marker expression was made according to previously specified range and category (**Table 1**)  Comparative analysis of ranges of marker expression profileLGALDHLATECD29CD90CD105SSEA4CD34CD45CD133CD31HLA-DRCD44CD73CD13CD54CD49dCD117ABCG2CD166CD106
Genes (14): ABCG2, ALCAM, ANPEP, CD34, CD44, ICAM1, ITGB1, KIT, NT5E, PECAM1, PROM1, PTPRC, THY1, VCAM1
